Paper: PMC13811305
Source: Rummagene, which extracts columns of genes from supplementary tables. Genes are given as human symbols even where the study used another organism, and not in the table's order.

Column: v1.xml-2-Drug_transporter
Genes (11): SLC22A2, SLC22A3, SLC2A2, SLC5A1, SLC2A5, SLC15A1, SLC10A2, SLC22A5, SLCO1A2, SLCO2B1, SLC22A4

Column: v1.xml-2-Gene_name
Genes (7): SLC5A1, SLC22A1, SLC16A1, SLCO1A2, SLC22A4, SLC10A2, SLC15A1
